Gene lists read by software from the paper's tables and supplementary files (Rummagene). Names were converted to human gene symbols, whatever the organism studied; row order is not kept.

Genes (16): BAX, BCL2, BNIP3, CAT, CCL2, CYBB, FIS1, MFN2, NFKB1, NOX4, NPPA, NRF1, OPA1, SIRT3, SOD2, TFAM
Column: 40360_2025_Article_970.nxml-Table_1-Gene

Paper: PMC12323040
